Source: Rummagene, which extracts columns of genes from supplementary tables. Genes are given as human symbols even where the study used another organism, and not in the table's order.

Genes (75): VPS35, MYO6, PSMD5, EIF4EBP1, ACAT1, NSF, KIF1B, CAND1, AHSA1, CDK2, RRM1, NUDC, USP9X, EEF1A1, FLII, BCAR1, ASNS, CDK6, MYO1B, PYGL, EIF3H, RTCB, ETFB, RTRAF, GPD2, IDH3A, HYOU1, PPM1B, CALU, MTAP, AKAP8, PCNA, DDX46, TOP1, EIF3M, MYO1D, CDK9, RAN, FEN1, DDOST, ELAVL1, PPIB, PRDX4, PPIA, CAP1, ADH5, EIF3I, SRC, HMGB1, BRCA1, OAT, MAP4, HSF1, CDC37, PABPC4, MPRIP, DDX1, AKT1, GSTO1, WDR1, CLIC1, RPN2, SF3B2, SRSF6, PUF60, UQCRC2, PSMD1, FAT1, PDIA6, ACOT7, SYK, SFPQ, DCXR, SYNC, USO1
Column: JCMM-24-13463-s011.xlsx-Unique_in_HA-PPM1B-Protein
Caption: AKT and CDK2. The total list of PPM1B interacting partners is shown in Table **S4**  Table S4  Click here for additional data file

Paper: PMC7701510
